Gene lists read by software from the paper's tables and supplementary files (Rummagene). Names were converted to human gene symbols, whatever the organism studied; row order is not kept.

Genes (5): ATG3, HOXA5, PTEN, RECK, SUFU
Column: fcell-09-807419.nxml--Downstream_target
Caption: 2020; Zheng et al., 2020. These interactions have also been confirmed in other cancers (**Table 1**)  The roles of different microRNAs associated with GAS5ATG3FOXO1/PI3K/AKTSUFUUnknownPTENMei et al.2017RECKDifferent pathwaysHOXA5

Paper: PMC8826583
